Gene lists read by software from the paper's tables and supplementary files (Rummagene). Names were converted to human gene symbols, whatever the organism studied; row order is not kept.

Genes (16): AKT1 AR CASP3 EGFR ESR1 HIF1A HSP90AA1 KDR MDM2 MMP9 MTOR PIK3CA PPARG SRC STAT3 TP53
Column: 102187.nxml-Table_1-Name; 102187.nxml-Table_2-Name

Paper: PMC11866248
